Paper: PMC8378936
Gene lists read by software from the paper's tables and supplementary files (Rummagene). Names were converted to human gene symbols, whatever the organism studied; row order is not kept.

Column: ijn-16-5581.nxml--Formula
Caption: 60 and Peceol™ in addition to CHOL, in different molar ratios as shown in **Table 2**  Amounts of Span 60, Peceol™, Cholesterol and Candesartan Cilexetil for the Preparation of Niosomal FormulationsSpan 60F1F2F3F4F5F6F7F8
Genes (6): F5 F2 F3 F7 ATP5PF F8
